Source: Rummagene, which extracts columns of genes from supplementary tables. Genes are given as human symbols even where the study used another organism, and not in the table's order.

Genes (75): AHCYL1 ANKRD10 ARHGAP15 B2M BACH2 BMP6 BST2 BTLA CCL16 CCL17 CCL5 CCR1 CCR10 CCR9 CD14 CD177 CD1A CD2 CD28 CD4 CD40 CD83 CD8A CLEC4C CMA1 CSF1 CSF3 CSF3R CXCL10 CXCL17 CXCR4 CXCR5 CYBB DDX4 ERI1 EVI2B FYB1 GPR146 HACL2 HLA-DMB HLA-DRB1 HLA-E IDO1 IFNA5 IFNG IL10RA IL12RB2 IL18 IL1RAPL2 IL20 IL22RA2 IL31RA ILK IRF1 ITM2C KIR3DL1 KLHL6 KLRC1 LIMA1 MS4A1 PAG1 PDCD1 PMCH PRF1 SIRPG STK10 TLR2 TNFRSF13B TNFRSF25 TNFRSF9 TNFSF10 TNFSF14 TNFSF4 VSIR XCL1
Column: 12885_2021_8935_MOESM1_ESM.xlsx-Table_S1-Unnamed_1
Caption: using the single-sample gene-set enrichment analysis (ssGSEA) with 29 immune-related gene signatures (Supplementary Table **1**)  Additional file 1

Genes (72): ARHGAP30 BANK1 BLNK BMP7 BMPER CCL21 CCL22 CCL25 CD19 CD1E CD200 CD226 CD274 CD38 CD40LG CD58 CD68 CD86 CLEC2D CSF2RB CXCL13 CXCL16 CXCL6 CXCR3 ENTPD1 GPR18 GZMA HFE HHLA2 HLA-A HLA-DPA1 HSD17B11 IFIT1 IL10 IL18BP IL1R2 IL1RN IL22 IL3RA ILDR1 ILF3 KLRF1 LAG3 LAIR2 LAMP3 LAX1 LPXN MFNG MS4A2 NFAT5 OAS1 PAX5 PLA2G2D PLAT PRF1 SELP SLAMF6 SOCS2 STAT4 TBX21 TGFBRAP1 TIPE2 TMPRSS6 TNFAIP6 TNFRSF10A TNFRSF11A TNFSF13 TNFSF14 TNFSF4 TPO TRAF3 VSIR
Column: 12885_2021_8935_MOESM1_ESM.xlsx-Table_S1-Unnamed_2
Caption: using the single-sample gene-set enrichment analysis (ssGSEA) with 29 immune-related gene signatures (Supplementary Table **1**)  Additional file 1

Genes (70): ACAP1 ADORA2A AHR BLK BMP3 BMP4 BMP8A CASP1 CCL1 CCL20 CCL3L1 CCL4L1 CCND1 CCR7 CD160 CD209 CD244 CD27 CD40 CD70 CD8A CD8B CLEC5A CTLA4 CTSC CXCL1 CXCL5 CXCL9 CXCR5 EPO ETV7 GZMB GZMK HLA-B HLA-C ICOS IFIT2 IFIT3 IFNA14 IFNA4 IFNA7 IFNA8 IFNK IFNL2 IKZF1 IL10RB IL16 IL18R1 IL2RG ILDR2 ITGA2 KDM6B LGALS9 NAB1 NOX1 NRP1 PDCD1 PLEK SMAD2 STAT1 TAP1 TBC1D10C TGFB1I1 TGFBR2 THEMIS2 TNFRSF11B TNFRSF18 TNFRSF19 TPSAB1 ZNF282
Column: 12885_2021_8935_MOESM1_ESM.xlsx-Table_S1-Unnamed_3
Caption: using the single-sample gene-set enrichment analysis (ssGSEA) with 29 immune-related gene signatures (Supplementary Table **1**)  Additional file 1

Genes (63): BCL2L1 BMP1 BTLA CCL13 CCL23 CCL24 CCL5 CCR3 CCR7 CD244 CD274 CD28 CSF2RA CST7 CX3CL1 CXCL10 CXCL11 CXCL2 CXCR1 CXCR6 CYBB DOCK11 GLYR1 HLA-DRB5 HS3ST3B1 HSDL2 ICOSLG IFIT3 IFNAR2 IFNGR1 IFNLR1 IFNW1 IL17REL IL20RB IL3 IL37 IL3RA IL5RA LAIR1 LAPTM4B LGMN LY75 LY9 MAGEH1 MEGF9 MX1 NCF4 NLRC3 PDCD1LG2 PIK3CD PLA2G2A RETNLB SELPLG SIT1 STAT4 TBX21 TGFB2 TMT1A TNFRSF12A TNFRSF14 TNFRSF9 TNFSF12-TNFSF13 VTCN1
Column: 12885_2021_8935_MOESM1_ESM.xlsx-Table_S1-Unnamed_4
Caption: using the single-sample gene-set enrichment analysis (ssGSEA) with 29 immune-related gene signatures (Supplementary Table **1**)  Additional file 1

Genes (59): BMP5 CCL14 CCL18 CCL3 CD160 CD274 CD38 CD3G CD40LG CD48 CD79A CXCL13 CXCR6 DOCK2 FUCA1 GATA3 GIMAP5 HAVCR2 HLA-DOA HLA-DQB1 HMOX1 HTATIP2 ICOS IFIT1 IFIT2 IFNB1 IL10RA IL12A IL12RB1 IL13 IL17C IL1R2 IL21R IL36RN IL5 IL6 IL6ST IL9R IRF7 KSR1 LAYN LCK MNDA NECTIN3 NOCT NPTN P2RY8 PARVG PLAUR RRAGB SLAMF1 TARP TFRC TNFRSF4 TNFRSF8 TNFSF11 TNFSF13B TNFSF9 XCL2
Column: 12885_2021_8935_MOESM1_ESM.xlsx-Table_S1-Unnamed_5
Caption: using the single-sample gene-set enrichment analysis (ssGSEA) with 29 immune-related gene signatures (Supplementary Table **1**)  Additional file 1

Genes (59): ACSL4 AIM2 CCL26 CCL3L3 CCR2 CCR4 CD27 CD276 CD44 CD79A CD79B CD80 CSF1R CTLA4 CXCL13 CXCL9 CXCR2 EVI2B F5 FKBP1A GIMAP4 GIMAP7 GPNMB HCST HLA-DPB1 HLA-DQB2 ICOS IFITM3 IFNA16 IFNA17 IFNA2 IFNAR1 IL12RB2 IL17B IL1B IL1RAPL1 IL23A IL23R IL26 IL2RB IL34 IL36R IL7R IRF8 ISG15 ISG20 JAK1 NLRP12 RNF145 SPNS1 SSH1 SSTR3 TGFBR3 TNFAIP8 TNFRSF18 TNFSF14 TNFSF15 TRAF3IP3 XCL1
Column: 12885_2021_8935_MOESM1_ESM.xlsx-Table_S1-Unnamed_6
Caption: using the single-sample gene-set enrichment analysis (ssGSEA) with 29 immune-related gene signatures (Supplementary Table **1**)  Additional file 1

Genes (59): BMP8B BMPR1B BTLA CADM1 CCR2 CCR5 CCR6 CD247 CD3E CD52 CD86 CHRNA6 CSF2RB FCRL1 GNLY GPR171 GRSF1 HAVCR2 HLA-DQA2 HLA-DRA HS3ST2 IFFO1 IFNA1 IL11 IL11RA IL12B IL17F IL17RD IL1RN IL21 IL26 IL2RA IL4R LILRA4 LTA MMP7 MX1 NETO2 OAS2 PADI4 PDCD1LG2 PTPRC PTPRCAP RIPOR2 SLAMF1 TGFB1 TIGIT TIRAP TNFAIP1 TNFRSF10D TNFRSF13C TNFRSF14 TNFRSF1A TNFRSF1B TNFRSF9 TNFSF15 TNFSF18 VAMP5 VDR
Column: 12885_2021_8935_MOESM1_ESM.xlsx-Table_S1-Unnamed_7
Caption: using the single-sample gene-set enrichment analysis (ssGSEA) with 29 immune-related gene signatures (Supplementary Table **1**)  Additional file 1

Genes (56): ADAT2 BATF BMP15 BMP2 CCL11 CCL17 CCL2 CCR8 CCRL2 CFH CSF1 CSF2 CSF2RB FCRL3 GZMB HCLS1 HLA-DQA1 ICAM1 IDO2 IFNA21 IFNG IL17D IL17RE IL1A IL1R1 IL1RAP IL27RA IL32 IL33 IL36A IL36G IL7 ILF2 INPP5D KLRD1 KLRK1 LAG3 LCP2 LEPROT LGALS9 LGMN MAL MX2 PHEX PLAC8 REL SASH3 SELL TGFB3 TIGIT TNF TNFRSF18 TNFRSF6B TNFRSF8 TNFSF18 XCL2
Column: 12885_2021_8935_MOESM1_ESM.xlsx-Table_S1-Unnamed_8
Caption: using the single-sample gene-set enrichment analysis (ssGSEA) with 29 immune-related gene signatures (Supplementary Table **1**)  Additional file 1

Genes (57): ACP5 ARHGAP25 ARHGAP9 BMP10 BTNL2 CCL15 CD276 CD3D CD70 CHST2 CORO1A CX3CR1 CXCL14 EPOR GCNT1 HLA-A HVCN1 IFNA10 IFNG IFNGR2 IFNL1 IL12RB2 IL15 IL15RA IL19 IL20RA IL24 IL27 IL4 IL4I1 IL6R IRF4 ITGA4 LAIR1 LAX1 LILRB1 LTA MMP9 MX2 NCKAP1L OAS3 PLD4 PTGES PVRIG RSAD2 SELL TBX21 TGFA TIPE1 TMEM184C TMIGD2 TNFAIP3 TNFRSF10C TNFRSF25 TNFSF18 TNFSF4 TRANK1
Column: 12885_2021_8935_MOESM1_ESM.xlsx-Table_S1-Unnamed_9
Caption: using the single-sample gene-set enrichment analysis (ssGSEA) with 29 immune-related gene signatures (Supplementary Table **1**)  Additional file 1

Genes (55): ADPRH BMPR2 CCL1 CCL13 CCL28 CCL4 CCL7 CCL8 CCR8 CD2 CD27 CD28 CD40 CD44 CFHR1 CHST7 CSF2 CTLA4 CXCL9 DOK2 GIMAP6 HLA-DMA HLA-F IL12A IL13RA2 IL16 IL17RC IL18RAP IL2 IL22RA1 IL25 IL33 IL7R ILKAP ITK LAT MPEG1 MZB1 NDFIP2 PRKCQ PTCRA PTPRJ RALGPS2 SLC35F2 TIGIT TM4SF19 TNFRSF10B TNFRSF12A TNFRSF17 TNFRSF21 TNFRSF4 TNFSF10 TNFSF8 TNFSF9 VSIR
Column: 12885_2021_8935_MOESM1_ESM.xlsx-Table_S1-Unnamed_10
Caption: using the single-sample gene-set enrichment analysis (ssGSEA) with 29 immune-related gene signatures (Supplementary Table **1**)  Additional file 1

Genes (48): ANXA1 BMP2K BMPR1A CCL22 CCL27 CD200R1 CD48 CD53 CD6 CXCL12 CXCL3 CXCL8 FCRL5 GPSM3 HLA-DOB HLA-G ICOSLG IFNA13 IFNE IFNL3 IKZF2 IL12B IL13RA1 IL17RA IL17RB IL1R1 IL21R IL2RG IL33R IL36B IL38 MS4A6A NFE2L3 PPARG PRKCB SCARB1 SH2D1A TCL1A TGFBI TGFBR1 THADA TIPE3 TNFRSF4 TNFRSF8 TNFSF12 TNFSF9 TRAT1 ZBTB38
Column: 12885_2021_8935_MOESM1_ESM.xlsx-Table_S1-Unnamed_11
Caption: using the single-sample gene-set enrichment analysis (ssGSEA) with 29 immune-related gene signatures (Supplementary Table **1**)  Additional file 1

Genes (56): CALML3 CCDC166 CLCNKA CRIM1 CSN1S1 DCSTAMP ERN2 FER1L5 FOXD1 FREM2 GALNT14 GRIK5 H2BC12 IFNL1 IFNL3 IL1A IL37 IQSEC3 ISLR2 ISM1 KLHL10 LYPD2 MMP27 MYO18B NPTX1 NR0B1 NT5DC4 PLAAT3 PLAAT5 PPP1R12B PRRT2 PSCA RADIL RASIP1 RHEBL1 RPH3AL RPL39L SCGB3A2 SH3GL2 SKOR1 SLPI SLURP1 SNCB SOHLH1 SOX7 SPDYC SSC5D SYNPO2L SYT2 TDO2 TMEM151A TYRP1 USP26 WT1 ZNF703 ZSCAN18
Column: 12885_2021_8935_MOESM1_ESM.xlsx-Table_S3-uni_cox_sig_genes
Caption: using the single-sample gene-set enrichment analysis (ssGSEA) with 29 immune-related gene signatures (Supplementary Table **1**)  Additional file 1

Paper: PMC8588713
